Paper: PMC12181345 (part 2 of 2)
Gene lists read by software from the paper's tables and supplementary files (Rummagene). Names were converted to human gene symbols, whatever the organism studied; row order is not kept.

Column: 41419_2025_7776_MOESM7_ESM.xlsx-S6_target_genes_of_INO80-Gene_id
Genes (644): AARSD1, ABCB7, ABCB9, ABHD12, ACAD8, ACOT7, ACP7, ACTR3B, ACTR8, ADK, ADO, AFF1, AHCTF1, AHI1, AKT1S1, ALDH1L2, ALG1, ALG11, ALMS1, AMACR, AMIGO2, ANAPC7, ANKRD54, ANO8, AP3S1, APC, APOA2, ARID1A, ARL6IP1, ARMH4, ARNT, ARRDC3, ARSB, ASH1L, ASPM, ATF1, ATIC, ATOX1, ATP5PB, ATP5PO, ATR, ATRX, AZI2, BABAM1, BACE1, BANP, BAZ2A, BCAR3, BCL2L1, BET1, BFAR, BIVM, BKGD, BLCAP, BRIX1, BSDC1, BST1, C10orf88, C11orf68, C15orf40, C2CD3, C2orf42, C5orf24, C6orf62, C8orf58, CAAP1, CACNB3, CAGE1, CAPG, CBLL1, CC2D2A, CCDC51, CCDC71L, CCDC9B, CCP110, CCT4, CD59, CDC123, CDC20, CDC42SE1, CDC73, CDH13, CDIN1, CDKN2C, CENPB, CENPK, CENPL, CENPT, CEP85L, CFAP45, CFAP68, CFAP97, CHIC1, CHIC2, CHMP2A, CIT, CLCF1, CLCN6, CLDN20, CLDND1, CLHC1, CLP1, CMTM6, CNBD2, CNN3, CNNM2, CNTD1, COA6, COPS4, COPZ1, COQ8B, COX16, COX5B, CPPED1, CRLS1, CSNK1A1, CSTF1, CTCF, CTDNEP1, CTNND1, CYP4V2, CYTH1, DARS2, DAXX, DBT, DCP2, DCTN4, DDR1, DDX1, DDX21, DDX28, DDX56, DHODH, DHX15, DHX38, DMPK, DNAJB1, DNAJB4, DNAJC14, DNAJC7, DNASE1L2, DNM1, DNM1L, DPYSL2, DRAM2, DRAP1, DRC9, DSTYK, DUSP6, DZIP3, ECH1, ECI2, ECPAS, EED, EEF1G, EEF2, EHBP1, EIF3L, EIF5B, EIF6, ELP1, ELP2, EMP2, ENOSF1, EPC1, EPS15, ERCC5, ERH, ESRRA, ETV1, EXOSC5, EXTL1, EZH1, FAM193B, FAM222B, FANCF, FBXL5, FBXW11, FCGRT, FCRLA, FERMT1, FGF1, FHIP2A, FKBP2, FKBP3, FLOT1, FLT3LG, FMC1, FNBP4, FOXJ3, FRS3, FUBP3, FURIN, FXYD3, GALNT4, GAPDH, GBE1, GEMIN6, GFI1B, GGCT, GJA5, GLCE, GLMP, GLRX, GLRX2, GMFB, GOLIM4, GOLM2, GOLPH3, GPANK1, GPATCH3, GPR153, GPR176, GPR19, GSN, GSPT1, GSS, GTF2I, GTF3C2, GTPBP2, GTPBP8, GUCD1, H1-10, H2AC6, H4C1, H4C6, HAGH, HDAC1, HDAC7, HDGF, HEXIM2, HIF1AN, HMGN4, HNRNPL, HNRNPUL1, HOXA9, HOXB1, HSD17B10, HSD17B12, HSP90AA1, HSPA8, IDE, IER2, IFT122, IFT70B, IGF2BP2, IGF2BP3, IGFBP6, IGSF9B, IKZF5, IMP4, IMPACT, ING4, INTS10, INTS4, IRF2BPL, ISCU, ISLR, ISY1, ITFG2, ITK, ITPKB, ITPKC, JAM3, JAZF1, KCTD15, KCTD16, KCTD2, KDM4C, KDM5C, KHDC4, KIAA0586, KIF22, KLHDC2, KLHL11, KLHL7, KPNA5, KRCC1, L3HYPDH, LAMC1, LATS1, LBHD1, LEPROT, LETMD1, LIN9, LIX1L, LOXL1, LOXL3, LRP2BP, LRP6, LRRC46, LRRC47, LRRC57, LRRC75A, LRRK1, LSM5, LYPLAL1, MALSU1, MAP1A, MAPK7, MAU2, MAZ, MDFIC, MED27, MED31, MEIG1, MEIS2, METAP1D, METTL13, METTL6, MFAP3, MFF, MFSD11, MGST1, MIA3, MICAL2, MKRN3, MLLT11, MLST8, MOB1B, MOGS, MORN4, MPV17, MRFAP1L1, MRPL37, MRPL52, MRPS18B, MRPS28, MRTO4, MTA2, MTCL2, MTHFD2L, MTPAP, MTRF1L, MYBPHL, MYO1E, NAA16, NAA38, NAA60, NBAS, NDRG1, NDUFA13, NDUFAF1, NDUFC1, NDUFS5, NDUFS6, NDUFS7, NECTIN1, NEDD4L, NEK4, NELFA, NFX1, NIP7, NIPAL1, NLRX1, NONO, NOSIP, NR1D1, NR2F2, NRBF2, NT5DC2, NUBP2, NUCLEOLIN, NUDT21, NUF2, NVL, OBI1, ODAD1, OGFOD2, OIP5, OPA1, OXCT1, OXLD1, OXSR1, PACSIN3, PAM, PARP6, PARPBP, PCBP1, PCDH9, PCLO, PDCL, PELP1, PEX19, PEX2, PHC2, PHF13, PHLDA3, PHLDB2, PIANP, PIGB, PIGK, PIGU, PIGV, PIH1D1, PIK3CA, PIK3CB, PKN2, PLAA, PLAT, PNISR, POLD4, POLR2A, PPFIA4, PPM1F, PPME1, PPP1R14B, PPP1R3F, PPP2R1A, PRC1, PREPL, PRKAR1A, PRKAR1B, PROCA1, PROX1, PRPF8, PRPSAP2, PRRC2A, PRRG2, PRRT1, PRXL2A, PSMB4, PSMC3, PSMC5, PSMD11, PSPH, PTBP3, PTCD1, PTPRF, PTRHD1, QRICH1, QRSL1, QTRT1, RAB27A, RAD21, RAD52, RAP1B, RBM27, RBM34, RBM39, RBM7, RBPJ, RFC2, RFX8, RGS5, RNF10, RNF125, RNF169, RNF214, RNF41, RNF7, RPF2, RPL37A, RPL39, RPL6, RPL9, RPLP0, RPS29, RPS3A, RPS6, RPS6KA1, RPS6KA3, RRAS2, RSAD1, RTKN, RTN4, S100A5, SAFB2, SAMD13, SART1, SAT1, SATB2, SDF2, SDHC, SEC22B, SEC24A, SETD5, SF3B2, SFN, SFXN1, SGCB, SGSM2, SHLD1, SHROOM4, SIX5, SKIDA1, SLC17A9, SLC19A2, SLC1A1, SLC1A5, SLC20A1, SLC22A5, SLC25A32, SLC25A44, SLC26A2, SLC33A2, SLC35E3, SLC35G2, SLC9A7, SLFN12, SLFN5, SMARCD2, SMCR8, SMIM10L1, SNRPB, SNRPF, SNW1, SNX21, SP3, SPC24, SPEN, SPESP1, SPIN4, SPRYD3, SRP19, SRRM1, SRSF2, SRSF6, SSH2, ST8SIA4, STAT1, STING1, STT3A, STX1A, STX6, SULF2, SUMO2, SUN3, SUPT6H, SUPT7L, SYN3, SYTL2, TAB1, TAF5, TAF7, TARDBP, TAS1R1, TBC1D15, TBC1D16, TBP, TBX3, TCF4, TDRD10, TDRD3, TERF2IP, TET2, THADA, THAP6, THBS3, TIA1, TIGAR, TIMM9, TLCD3B, TMC1, TMCO6, TMED10, TMED9, TMEM101, TMEM139, TMEM167B, TMEM214, TMEM216, TMEM242, TMEM68, TMSB4X, TP53, TPK1, TPP2, TRA2A, TRAPPC2L, TRIM9, TRNAU1AP, TSC1, TSEN15, TSTD2, TTC17, TTC9C, TUFM, TULP3, TUT7, UBE2B, UBE2D3, UBE2L3, UBE2R2, UBE2V2, UBR2, UCN2, UPF3A, UQCC6, UQCRH, USP3, USP34, VCPKMT, VDAC1, VEZF1, VGLL4, VPS33B, VSNL1, WAC, WBP11, WDR54, WDR75, WDR82, WNK4, WNT5A, WTAP, XTBD1, YARS2, YTHDC1, YWHAB, ZBED11, ZBED6, ZBTB11, ZC3HC1, ZCCHC2, ZDHHC12, ZDHHC3, ZFC3H1, ZHX1-C8orf76, ZKSCAN7, ZMAT5, ZMYM4, ZMYND12, ZNF148, ZNF175, ZNF18, ZNF225, ZNF236, ZNF277, ZNF341, ZNF362, ZNF410, ZNF497, ZNF594, ZNF598, ZNF622, ZNF675, ZNF692, ZNF714, ZNF740, ZNF790, ZNHIT1, ZRANB2, ZZZ3

Column: 41419_2025_7776_MOESM7_ESM.xlsx-S6_target_genes_of_INO80-Gene_name
Genes (644): AARSD1, ABCB7, ABCB9, ABHD12, ACAD8, ACOT7, ACTR3B, ACTR8, ADK, ADO, AFF1, AHCTF1, AHI1, AKT1S1, ALDH1L2, ALG1, ALG11, ALMS1, AMACR, AMIGO2, ANAPC7, ANKRD54, ANO8, AP3S1, APC, APOA2, ARID1A, ARL6IP1, ARMH4, ARNT, ARRDC3, ARSB, ASH1L, ASPM, ATF1, ATIC, ATOX1, ATP5PB, ATP5PO, ATR, ATRX, AZI2, BABAM1, BACE1, BANP, BAZ2A, BCAR3, BCL2L1, BET1, BFAR, BIVM, BKGD, BLCAP, BRIX1, BSDC1, BST1, C10orf88, C11orf68, C15orf40, C2CD3, C2orf42, C5orf24, C6orf62, C8orf58, CAAP1, CACNB3, CAGE1, CAPG, CBLL1, CC2D2A, CCDC51, CCDC71L, CCDC9B, CCP110, CCT4, CD59, CDC123, CDC20, CDC42SE1, CDC73, CDH13, CDIN1, CDKN2C, CENPB, CENPK, CENPL, CENPT, CEP85L, CFAP45, CFAP68, CFAP97, CHD2, CHIC1, CHIC2, CHMP2A, CIT, CLCF1, CLCN6, CLDN20, CLDND1, CLHC1, CLP1, CMTM6, CNBD2, CNN3, CNNM2, CNTD1, COA6, COPS4, COPZ1, COQ8B, COX16, COX5B, CPPED1, CRLS1, CSNK1A1, CSTF1, CTCF, CTDNEP1, CTNND1, CYP4V2, CYTH1, DARS2, DAXX, DBT, DCAF8, DCP2, DCTN4, DDR1, DDX1, DDX21, DDX28, DDX56, DHODH, DHX15, DHX38, DMPK, DNAJB1, DNAJB4, DNAJC14, DNAJC7, DNASE1L2, DNM1, DNM1L, DPYSL2, DRAM2, DRAP1, DRC9, DSTYK, DUSP6, DZIP3, ECH1, ECI2, ECPAS, EED, EEF1G, EEF2, EHBP1, EIF3L, EIF5B, EIF6, ELP1, ELP2, EMP2, ENOSF1, EPC1, EPS15, ERCC5, ERH, ESRRA, ETV1, EXOSC5, EXTL1, EZH1, FAM193B, FAM222B, FANCF, FBXL5, FBXW11, FCGRT, FCRLA, FERMT1, FGF1, FHIP2A, FKBP2, FKBP3, FLOT1, FLT3LG, FNBP4, FOXJ3, FRS3, FUBP3, FURIN, FXYD3, GALNT4, GAPDH, GBE1, GEMIN6, GFI1B, GGCT, GJA5, GLCE, GLMP, GLRX, GLRX2, GMFB, GOLIM4, GOLM2, GOLPH3, GPANK1, GPATCH3, GPR153, GPR176, GPR19, GSN, GSPT1, GSS, GTF2I, GTF3C2, GTPBP2, GTPBP8, GUCD1, H1-10, H2AC6, H4C1, H4C6, HAGH, HDAC1, HDAC7, HDGF, HEXIM2, HIF1AN, HMGN4, HNRNPL, HNRNPUL1, HOXA9, HOXB1, HSD17B10, HSD17B12, HSP90AA1, HSPA8, IDE, IER2, IFT122, IGF2BP2, IGF2BP3, IGFBP6, IGSF9B, IKZF5, IMP4, IMPACT, ING4, INTS10, INTS4, IRF2BPL, ISCU, ISLR, ISY1, ITFG2, ITK, ITPKB, ITPKC, JAM3, JAZF1, KCTD15, KCTD16, KCTD2, KDM4C, KDM5C, KHDC4, KIAA0586, KIF22, KLHDC2, KLHL11, KLHL7, KPNA5, KRCC1, L3HYPDH, LAMC1, LATS1, LBHD1, LEPROT, LETMD1, LIN9, LIX1L, LOXL1, LOXL3, LRP2BP, LRP6, LRRC46, LRRC47, LRRC57, LRRC75A, LRRK1, LSM5, LYPLAL1, MALSU1, MAP1A, MAPK7, MAU2, MAZ, MDFIC, MED27, MED31, MEIG1, MEIS2, METAP1D, METTL13, METTL6, MFAP3, MFF, MFSD11, MGST1, MIA3, MICAL2, MKRN3, MLLT11, MLST8, MOB1B, MOGS, MORN4, MPV17, MRFAP1L1, MRPL37, MRPL52, MRPS18B, MRPS28, MRTO4, MTA2, MTCL2, MTHFD2L, MTPAP, MTRF1L, MYBPHL, MYO1E, NAA16, NAA38, NAA60, NBAS, NDRG1, NDUFA13, NDUFAF1, NDUFC1, NDUFS5, NDUFS6, NDUFS7, NECTIN1, NEDD4L, NEK4, NELFA, NFX1, NIP7, NIPAL1, NLRX1, NONO, NOSIP, NR1D1, NR2F2, NRBF2, NT5DC2, NUBP2, NUCLEOLIN, NUDT21, NUF2, NVL, OBI1, ODAD1, OGFOD2, OIP5, OPA1, OXCT1, OXLD1, OXSR1, PACSIN3, PAM, PARP6, PARPBP, PCBP1, PCDH9, PCLO, PDCL, PELP1, PEX19, PEX2, PHC2, PHF13, PHLDA3, PHLDB2, PIANP, PIGB, PIGK, PIGU, PIGV, PIH1D1, PIK3CA, PIK3CB, PIK3R2, PKN2, PLAA, PLAT, PNISR, POLD4, POLR2A, PPFIA4, PPM1F, PPME1, PPP1R14B, PPP1R3F, PPP2R1A, PRC1, PREPL, PRKAR1A, PRKAR1B, PROCA1, PROX1, PRPF8, PRPSAP2, PRRC2A, PRRG2, PRRT1, PRXL2A, PSMB4, PSMC3, PSMC5, PSMD11, PSPH, PTBP3, PTCD1, PTPRF, PTRHD1, QRICH1, QRSL1, QTRT1, RAB27A, RAD21, RAD52, RAP1B, RBM27, RBM34, RBM39, RBM7, RBPJ, RFC2, RFX8, RGS5, RNF10, RNF125, RNF169, RNF214, RNF41, RNF7, RPF2, RPL37A, RPL39, RPL6, RPL9, RPLP0, RPS29, RPS3A, RPS6, RPS6KA1, RPS6KA3, RRAS2, RSAD1, RTKN, RTN4, S100A5, SAFB2, SAMD13, SART1, SAT1, SATB2, SDF2, SDHC, SEC22B, SEC24A, SETD5, SF3B2, SFN, SFXN1, SGCB, SGSM2, SHLD1, SHROOM4, SIX5, SKIDA1, SLC17A9, SLC19A2, SLC1A1, SLC1A5, SLC20A1, SLC22A5, SLC25A32, SLC25A44, SLC26A2, SLC33A2, SLC35E3, SLC35G2, SLC9A7, SLFN12, SLFN5, SMARCD2, SMCR8, SNRPB, SNRPF, SNW1, SNX21, SP3, SPC24, SPEN, SPESP1, SPIN4, SPRYD3, SRP19, SRRM1, SRSF2, SRSF6, SSH2, ST8SIA4, STAT1, STING1, STT3A, STX1A, STX6, SULF2, SUMO2, SUN3, SUPT6H, SUPT7L, SYN3, SYTL2, TAB1, TAF5, TAF7, TARDBP, TAS1R1, TAS2R14, TBC1D15, TBC1D16, TBP, TBX3, TCF4, TDRD10, TDRD3, TERF2IP, TET2, THADA, THAP6, THBS3, TIA1, TIGAR, TIMM9, TLCD3B, TMC1, TMCO6, TMED10, TMED9, TMEM101, TMEM139, TMEM167B, TMEM214, TMEM216, TMEM242, TMEM68, TMSB4X, TP53, TPK1, TPP2, TRA2A, TRAPPC2L, TRIM9, TRNAU1AP, TSC1, TSEN15, TSTD2, TTC17, TTC9C, TUFM, TULP3, TUT7, UBE2B, UBE2D3, UBE2L3, UBE2R2, UBE2V2, UBR2, UCN2, UPF3A, UQCC6, UQCRH, USP3, USP34, VCPKMT, VDAC1, VEZF1, VGLL4, VPS33B, VSNL1, WAC, WBP11, WDR54, WDR75, WDR82, WNK4, WNT5A, WTAP, XTBD1, YARS2, YTHDC1, YWHAB, ZBED11, ZBED6, ZBTB11, ZC3HC1, ZCCHC2, ZDHHC12, ZDHHC3, ZFC3H1, ZHX1-C8orf76, ZKSCAN7, ZMAT5, ZMYM4, ZMYND12, ZNF148, ZNF175, ZNF18, ZNF225, ZNF236, ZNF277, ZNF341, ZNF362, ZNF410, ZNF497, ZNF594, ZNF598, ZNF622, ZNF675, ZNF692, ZNF714, ZNF740, ZNF790, ZNHIT1, ZRANB2, ZZZ3
